Gene lists read by software from the paper's tables and supplementary files (Rummagene). Names were converted to human gene symbols, whatever the organism studied; row order is not kept.

Genes (9): ACSM1 ADAM8 APOA1 CDC50B CPT1A GHRL LRAT PLA2G10 SLC27A2
Column: NIHMS1741142-supplement-Source_Data_for_ED_Figure_6.xlsx-Extended_Data_Fig_6-B-J

Paper: PMC8639773
